Paper: PMC5882511
Source: Rummagene, which extracts columns of genes from supplementary tables. Genes are given as human symbols even where the study used another organism, and not in the table's order.

Column: v1.xml-Table_4-Sagittal
Genes (5): SP4 SP5 SP3 SP2 SP1
